Source: Rummagene, which extracts columns of genes from supplementary tables. Genes are given as human symbols even where the study used another organism, and not in the table's order.

Genes (9): ZNF300, CCDC178, SGCE, REC8, ATP5MC2, FOXG1, ZNF175, ZNF311, FOXA1
Column: 13293_2024_Article_629.nxml-Table_3-Genes

Genes (84): CRIM1, LMNB2, ANKRD11, ARFRP1, ZNF300, NR3C2, TMEM33, RANBP1, EMB, TIMM13, CYS1, CYP27B1, PABPC4L, FRMD5, FGF7, PPP1R13L, AKR1A1, NCAM2, ATP5PF, RPS6KB2, GABPA, SRSF6, NEDD8, MPL, ASIC2, CSMD1, GPN1, PRR19, FOXD2, KCNN2, GABRB1, CYP1B1, GLUD1, HOXA5, EXD2, CEP63, RAB7A, SHLD2, CCDC178, PKNOX2, MATK, RIMS1, PPFIA3, MSRA, AHNAK, CHTF8, C6orf89, GTF3C6, CACYBP, SRRM1, ZFHX4, ZNF175, PLCB4, METTL1, WDR48, CCDC121, GPR39, ATP5MC2, NOL11, ZNF311, AKAP19, SH3RF3, HOXA13, HOXA4, ANAPC13, DYRK2, HOXA3, GABRA4, TFDP1, TMEM219, HDAC4, GMPR2, ZNF598, SPG7, NRXN1, LRRD1, TTBK2, SPIDR, SHANK2, NEDD8-MDP1, PI16, THBS4, ZGPAT, ELAVL2
Column: 13293_2024_629_MOESM7_ESM.xlsx-matches-sexdiff_DNAm-RNAseq-RNAseq_n_74_spontaneous_Females_versus_Males_adjusted_for_sequencing_run; 13293_2024_629_MOESM7_ESM.xlsx-matches-sexdiff_DNAm-RNAseq-RNAseq_n_74_spontaneous_DESeq2_Females_versus_Males_adjusted_for_sequencing_run

Paper: PMC11328442
